Paper: PMC6744561 (part 2 of 5)
Source: Rummagene, which extracts columns of genes from supplementary tables. Genes are given as human symbols even where the study used another organism, and not in the table's order.

Column: 41467_2019_12125_MOESM7_ESM.xlsx-BRCA1_N323_p63_peaks_narrowPeak-Gene_Name
Caption: control and BRCA mutation carriers (Fig. 3a, b, Supplementary Fig. 2b, and Supplementary Data **5**)  Supplementary Data 5
Genes (1534): A2ML1, AASS, ABCB10, ABCC1, ABCC9, ABCD3, ABHD3, ABI1, ABI2, ABL1, ABRA, ABRAXAS2, ACAP2, ACAT1, ACKR3, ACO1, ACO2, ACSM1, ACSM2B, ACTL9, ACTR2, ACTR6, ADAD2, ADAM22, ADAM9, ADAMTS12, ADAMTS18, ADAMTS5, ADAT2, ADCYAP1R1, ADGRL3, ADGRV1, ADIG, ADORA1, AEBP2, AFF4, AFG2A, AGAP1, AGMO, AGO3, AHCYL1, AHR, AK5, AK9, AKIRIN2, AKR7A3, ALAS1, ALCAM, ALDH7A1, ALG10B, ALG6, ALPL, ALX1, AMBRA1, AMELX, AMIGO2, AMN1, AMOTL2, ANGPT1, ANGPT2, ANKDD1B, ANKHD1, ANKIB1, ANKRA2, ANKRD11, ANKRD2, ANKRD30BL, ANKRD46, ANKRD52, ANKRD7, ANKRD9, ANKS1A, ANKS1B, ANP32E, ANXA1, ANXA10, AP1S3, AP5Z1, APAF1, APH1B, API5, APLF, APOBEC3F, APP, APPBP2, APPL1, AQP11, AQP4, AREG, ARF4, ARHGAP12, ARHGAP18, ARHGAP19, ARHGAP21, ARHGAP29, ARHGEF12, ARID1B, ARID3B, ARIH1, ARK2N, ARL4C, ARPC1B, ARPIN-AP3S2, ARRDC2, ARRDC3, ARSL, ASCC1, ATAD2B, ATE1, ATG13, ATL1, ATL2, ATOSB, ATP1A2, ATP2B4, ATP6V1D, ATP6V1E1, ATP6V1G1, ATPAF1, ATRNL1, ATXN7L3B, AXDND1, B4GALT5, BACH1, BAGE, BAGE3, BAZ1B, BBC3, BBOF1, BBS9, BBX, BCAS2, BCAS3, BCHE, BCL2A1, BCL2L13, BCL2L14, BCLAF1, BCOR, BCORL1, BDP1, BEND3, BIVM-ERCC5, BLOC1S5, BLTP3A, BMAL2, BMP3, BMPR2, BNIP3L, BPNT2, BRF1, BRINP1, BSN, BTBD9, C10orf143, C12orf56, C14orf93, C19orf53, C1GALT1, C1orf21, C1orf87, C3AR1, C5orf24, C6orf118, C6orf15, C6orf52, C6orf58, C8orf88, CA14, CA4, CADM4, CAGE1, CALML4, CAMK2D, CAMP, CAMSAP2, CAPN14, CAPSL, CARM1, CARTPT, CASC3, CAST, CAVIN1, CBFA2T2, CBLC, CBLL1, CBLN2, CBR4, CBY1, CCAR1, CCDC102B, CCDC17, CCDC178, CCDC200, CCDC34, CCDC62, CCDC71L, CCDC88C, CCDC91, CCM2, CCN2, CCND2, CCND3, CCNG1, CCNH, CCR4, CCT4, CCT8L2, CD46, CD5L, CD84, CD9, CDC27, CDC42BPB, CDC42SE2, CDC50B, CDH12, CDH18, CDH19, CDH5, CDH7, CDH8, CDK1, CDK10, CDK5RAP1, CDK8, CDKAL1, CDKL1, CDV3, CDYL, CEACAM19, CEBPD, CECR2, CEP128, CEP57L1, CERT1, CFAP100, CFAP251, CFDP1, CFL2, CGGBP1, CGNL1, CHAC2, CHAF1B, CHCT1, CHD6, CHD8, CHD9, CHKA, CHMP7, CHRM3, CIB2, CIB4, CITED4, CLASP1, CLASRP, CLDN12, CLDN23, CLEC16A, CLEC18C, CLIC4, CLINT1, CLIP1, CLIP2, CLK3, CLMN, CLTCL1, CLYBL, CMC1, CMPK1, CMTM4, CNBD1, CNKSR2, CNOT1, CNOT10, CNTN5, COL24A1, COL25A1, COL6A3, COLEC10, COPS4, COQ5, COX4I2, COX6B1, COX7A2L, COX7B2, COXFA4, CPSF7, CREB1, CREB3L1, CRIP3, CRISP1, CRLF1, CRTC3, CRYBA1, CSAD, CSMD1, CSNK1G1, CSNK1G3, CTBS, CTDSPL2, CTIF, CTNNA1, CTNNA2, CTNNBIP1, CTSB, CTTN, CUBN, CUL2, CUL3, CUX1, CWC25, CWH43, CXADR, CYB561A3, CYBRD1, CYLC2, CYP20A1, CYP51A1, DACH1, DAD1, DAG1, DAND5, DAXX, DCAF10, DCLRE1C, DCN, DCP2, DCPS, DDHD2, DDX17, DDX19A, DDX27, DDX39A, DDX55, DEFB112, DEFB115, DEGS2, DELE1, DENND11, DENND2B, DENND6A, DEPDC5, DGCR6, DGKD, DHCR24, DHX30, DHX40, DIO2, DLG2, DLG5, DLL4, DMD, DMRT2, DMRTA2, DNAAF2, DNAH12, DNAH7, DNAI7, DNAJB6, DNAJC1, DNAJC16, DNASE1L3, DNMT1, DOCK10, DOK2, DOK4, DOK5, DONSON, DPP8, DRAM1, DST, DTNB, DUSP26, DUSP4, DUSP5, DYM, DYNC1H1, DYNC1I2, DYNC1LI1, EBF4, ECE1, ECH1, EDIL3, EED, EFEMP1, EGF, EGFL7, EHMT1, EIF2AK2, EIF2AK4, EIF3M, EIF4EBP1, EIF4ENIF1, EIF4G3, EIF5, ELF3, ELOA2, ELOVL6, ELP4, EMB, ENAH, ENAM, ENSA, ENTPD5, ENTPD8, EPB41, EPB41L1, EPC1, EPC2, EPHA3, EPHA4, EPHA5, EPHA7, EPS15, ERC1, ERC2, ERCC1, ERCC2, ERF, ERMAP, ERN1, ERRFI1, ESCO1, ESD, ESF1, ESM1, ETDB, ETFBKMT, ETNK1, ETS1, EXD2, EXOC6, EXTL3, EYA3, FA2H, FAF1, FAM107B, FAM117B, FAM133B, FAM13B, FAM162B, FAM168A, FAM177A1, FAM184A, FAM193A, FAM209B, FAM222B, FAM47A, FAM76B, FAM8A1, FARP1, FAT3, FAT4, FBLL1, FBLN5, FBXL17, FBXL20, FBXO28, FBXO42, FBXW4, FBXW7, FCHO2, FEM1A, FEZ2, FGD2, FGF2, FGF7, FGGY, FGL1, FIGN, FLNB, FMNL2, FN1, FNBP1, FPGS, FSTL5, FXR1, FZR1, GADD45B, GALK2, GALNT13, GALNT16, GALNT7, GALNTL5, GAS2L1, GATAD2B, GBE1, GBP3, GC, GCC2, GCHFR, GCLM, GCNT2, GDPD1, GFOD1, GHSR, GIGYF2, GIMD1, GK3, GK5, GLG1, GLI3, GLMN, GLOD4, GLRX, GLT8D1, GLTPD2, GNE, GNG11, GNG7, GOLGA1, GOLGA5, GOLGB1, GOLPH3, GOSR1, GPATCH2, GPC5, GPCPD1, GPD2, GPHN, GPM6A, GPR19, GPR78, GPR88, GRB10, GRB14, GRIK1, GRIK2, GRIP2, GRWD1, GRXCR1, GSG1, GTSF1L, GYPC, H2AC15, H2BC11, H2BC13, H2BC21, H4C13, H4C9, HADHA, HADHB, HAND2, HAS2, HAS3, HAUS6, HBEGF, HBP1, HCN1, HDAC7, HDGFL1, HEATR3, HEATR5A, HECTD1, HELB, HELLS, HES1, HEXIM2, HFM1, HHIPL2, HIF1A, HK3, HLA-B, HMGB2, HMGCL, HNF4G, HNRNPA3, HNRNPH1, HNRNPR, HP1BP3, HPS1, HS2ST1, HSD17B12, HSD17B14, HSD17B3, HTR1B, HTR2B, HTT, HYI, ICAM2, IDH2, IDH3A, IER3, IFNA21, IFNGR1, IFNGR2, IFT52, IFT54, IGF1R, IGFL1, IGFL4, IGLL5, IGSF23, IKBKG, IL12A, IL13, IL13RA1, IL15RA, IL17F, IL17RD, IL1R1, IL27RA, IL7, ILRUN, IMPDH1, IMPG1, INCENP, ING4, INIP, INO80, INPP5J, INSL5, INTS13, IP6K2, IPO7, IQANK1, IRAK1BP1, IST1, ITGA4, ITGA6, ITGB1, ITGB3, ITSN1, IVNS1ABP, JUNB, KAT6B, KCMF1, KCNC3, KCND2, KCNIP2, KCNJ16, KCNJ8, KCNN4, KCTD14, KDM2A, KDM4A, KDM6A, KDM7A, KEAP1, KHDRBS2, KIAA0319L, KIAA0586, KIF13B, KIF15, KIF1B, KIF27, KIF5B, KIF6, KIF9, KIFC1, KIRREL1, KITLG, KLC1, KLF10, KLF13, KLF4, KLF5, KLF9, KLHL14, KLHL25, KLHL4, KLRK1, KMT2C, KMT2E, KNSTRN, KPNA2, KPNA6, KRT6A, KRT8, KRTAP9-2, KYAT1, L1TD1, LAMA3, LAMC2, LAMTOR3, LARP1B, LARP7, LATS1, LDHC, LDLRAD3, LDLRAD4, LEAP2, LGALSL, LGMN, LIMA1, LIMK1, LINGO2, LMBR1, LMNB1, LMO3, LOXL4, LRFN5, LRP1B, LRRC30, LRRC43, LRRC4C, LRRD1, LRRFIP2, LRRK2, LRRN1, LRRN3, LSM14A, LTBP1, LUZP1, LUZP2, LY6H, LYST, LYZL2, MAB21L2, MACF1, MAGEB18, MAGEB2, MAGEC3, MAK, MAML2, MANSC1, MAP1S, MAP2K5, MAP3K13, MAP3K15, MAP4, MAP9, MAPK1, MAPK10, MAPKAP1, MARCKS, MARK1, MATCAP2, MB21D2, MBD3L3, MC2R, MCCC1, MCF2L2, MCIDAS, MCM3AP, MCU, MDM4, ME1, MED17, MEF2C, MEIS1, MELK, METTL9, MEX3B, MEX3C, MEX3D, MFAP1, MFSD1, MFSD8, MGA, MGST2, MIB1, MICALL2, MICOS10, MINDY1, MKRN1, MMUT, MN1, MON2, MORC3, MOSPD2, MPC1, MPND, MPPED1, MPZL1, MRPL32, MS4A6E, MSH6, MTF1, MTHFD2L, MTHFS, MTMR12, MTMR2, MUC20, MUL1, MUSK, MXI1, MXRA8, MYO10, MYO18A, MYO18B, MYO1E, MYO3B, MYO6, MYOF, MYSM1, NAA25, NADK, NAIF1, NAP1L2, NAV3, NBPF1, NCOA3, NCOR1, NCR2, NDP, NDUFB7, NECAB1, NEDD1, NEDD4, NEDD4L, NEGR1, NELFA, NF1, NFAM1, NFATC1, NFATC3, NFIB, NFIL3, NGLY1, NICN1, NIM1K, NIPBL, NIT2, NME5, NMNAT2, NOX4, NPAS1, NPAT, NPBWR1, NPIPA8, NPRL3, NPW, NR1I2, NRDC, NRG3, NRM, NRN1, NRSN1, NSD1, NSMAF, NSMCE1, NSMCE2, NSUN7, NT5C, NT5C1B-RDH14, NTMT1, NTN5, NUDCD3, NUDT5, NUFIP2, NUP153, NUP85, NUSAP1, NXN, NXPE3, NXPE4, OAT, OAZ2, OCA2, OGT, OLFM3, OMD, OPA3, OR10AD1, OR10H4, OR11H12, OR1I1, OR4C46, OR4K1, OR4K2, OR5AU1, OR5B2, ORMDL1, OSBPL10, OSCP1, OTUD7A, P2RX4, P2RX7, P4HA1, PAIP2B, PAK4, PALM2AKAP2, PAPOLG, PARD3B, PARN, PARP11, PATJ, PAWR, PBRM1, PCDH15, PCDH17, PCDH7, PCDH9, PCSK5, PDCD7, PDE3A, PDE4C, PDE4D, PDE4DIP, PDGFC, PDGFD, PDGFRA, PDIK1L, PDPK1, PDS5B, PDXDC1, PDZRN4, PEBP1, PELI1, PELI2, PES1, PGD, PGM2L1, PGS1, PHACTR1, PHACTR3, PHACTR4, PHF13, PHF21A, PHF3, PHLDA1, PHYKPL, PIGN, PIGV, PIK3C2A, PIK3CB, PILRB, PIM1, PISD, PITRM1, PIWIL2, PJA2, PKD2L2, PKN3, PLA2G4A, PLA2G6, PLB1, PLCG2, PLD1, PLEK2, PLEKHG1, PLEKHM2, PLEKHO2, PLIN3, PLOD2, PLPP3, PLTP, PLXNA2, PMAIP1, PNPLA6, POFUT3, POLD3, POLD4, POLR2B, POLR2G, PON2, POTEA, PPHLN1, PPIG, PPM1A, PPP1CB, PPP1R12A, PPP1R12B, PPP1R13B, PPP2CB, PPP2R1B, PPP2R3A, PPP2R5A, PPP2R5D, PPP2R5E, PPP3CC, PPP4R4, PPT1, PRB2, PRCC, PRDM9, PRIM1, PRKACB, PRKDC, PRKG2, PRKX, PRMT6, PRR3, PRRX2, PSAP, PSMB4, PSMD12, PSMD6, PSME3IP1, PTEN, PTER, PTGES, PTGFRN, PTGIS, PTK2, PTPA, PTPN11, PTPN12, PTPN14, PTPN2, PTPN9, PTPRC, PTPRK, PTPRR, PUM1, PUS10, PXN, QNG1, QPCTL, QPRT, RAB2A, RAB2B, RAB31, RAB3IP, RAB5A, RABEP1, RAC1, RACGAP1, RAD17, RAD51B, RAD54L, RAF1, RALBP1, RANBP2, RANBP9, RANGAP1, RANGRF, RAP1B, RAPGEF1, RARB, RASA2, RASEF, RASGEF1B, RASL11B, RASSF6, RBBP8, RBFA, RBFOX2, RBL1, RBM26, RBM27, RBM4, RBM45, RBMS1, RBMS3, RBMXL1, RBPMS, RCHY1, RCN3, REEP1, REEP2, REPS1, RERG, RETREG1, REV1, RFPL4AL1, RFX3, RFX8, RGS17, RGS18, RGS5, RHBDD3, RHEB, RIF1, RIMS2, RIN2, RIPK4, RMDN2, RNF144B, RNF24, RNF34, RNF4, RNF7, RNGTT, ROBO1, ROCK1, ROCK2, RPGRIP1, RPH3AL, RPL37A, RPL7L1, RPP25, RPRD1A, RPS29, RPS6KB1, RPS6KC1, RRAGC, RRAS2, RREB1, RRM2, RRP1B, RSF1, RSPH4A, RTKN2, RTL10, RTL4, RTN1, RTN2, RTP1, RUFY2, RUFY3, RWDD4, S100Z, SAMD8, SAR1B, SASH1, SAXO1, SAXO6, SBK3, SCAI, SCAND1, SCAP, SCAPER, SCG2, SCGB2A1, SCGN, SCN2A, SCNN1B, SCRN1, SCYL1, SEC14L3, SEC23A, SEC23IP, SELENON, SELENOP, SENP5, SENP6, SERAC1, SERP1, SETD2, SF1, SFTPA1, SGCG, SGCZ, SGK1, SGPP2, SH2D4B, SH3BGR, SH3RF1, SHB, SHBG, SHE, SHLD1, SHLD2, SHOX2, SIAH1, SIM1, SINHCAF, SLC10A6, SLC11A2, SLC16A10, SLC16A7, SLC18B1, SLC20A2, SLC25A25, SLC25A3, SLC25A31, SLC25A37, SLC25A4, SLC25A48, SLC27A3, SLC29A1, SLC2A10, SLC2A3, SLC30A10, SLC30A5, SLC33A1, SLC34A2, SLC35A1, SLC35D4, SLC38A4, SLC38A9, SLC39A11, SLC44A1, SLC44A2, SLC45A1, SLC46A2, SLC4A5, SLC4A8, SLC6A15, SLC7A9, SLC9A8, SLCO1A2, SLFN11, SLFN13, SLIT2, SLITRK1, SLITRK6, SMARCA4, SMARCB1, SMARCC2, SMC5, SMG6, SMIM13, SMIM15, SMIM18, SMIM20, SMIM30, SMKR1, SMNDC1, SMU1, SMURF2, SNIP1, SNORC, SNTB2, SNX11, SNX24, SNX4, SNX6, SOAT1, SOCS1, SOCS6, SORBS2, SORBS3, SORCS1, SORCS3, SORL1, SOS1, SOX15, SOX2, SOX5, SP3, SPACA1, SPAG16, SPAG9, SPAST, SPEN, SPG21, SPIN4, SPIRE1, SPMIP10, SPMIP2, SPMIP7, SPNS2, SPOCD1, SPPL3, SPRYD3, SPTSSA, SQOR, SREK1, SRF, SRI, SRP9, SRPK1, SRRM1, SRSF12, SRSF3, SSH2, ST3GAL1, ST3GAL6, ST6GAL2, ST6GALNAC3, ST7L, ST8SIA2, ST8SIA4, STAT3, STAT5B, STC1, STH, STIL, STIM2, STK24, STK3, STPG1, STPG4, STRN, STUM, STX12, STYXL1, SUCLG2, SULT1C3, SUMO1, SUOX, SUPT3H, SUPT7L, SUPV3L1, SUSD6, SYCP2, SYDE1, SYNPO2, TACC1, TACC2, TAOK3, TAPT1, TARS1, TASOR, TBC1D1, TBC1D10B, TBC1D15, TBC1D16, TBC1D3C, TBL1XR1, TBPL2, TBX3, TCAIM, TCF12, TCF20, TCF3, TECRL, TENT5B, TESK2, TET2, TEX44, TFG, TFIP11, TGFBR3, TGIF1, THADA, THAP5, THEM4, TIAM2, TIFA, TIMCC, TIMM17A, TIMMDC1, TLK1, TLR5, TLR7, TM4SF18, TM4SF4, TMA16, TMCC1, TMCC3, TMCO5A, TMED3, TMEM106B, TMEM117, TMEM121, TMEM182, TMEM200B, TMEM202, TMEM230, TMEM272, TMEM41B, TMEM50B, TMEM67, TMPRSS11B, TMPRSS3, TMPRSS9, TMTC2, TMTC3, TNFRSF11A, TNRC6B, TOB1, TOM1L1, TOMM20L, TP53, TP53TG3C, TP63, TP73, TPD52, TPD52L3, TPGS2, TPK1, TPM3, TPR, TPST1, TPTE, TRAF3, TRAPPC13, TRHDE, TRIM24, TRIM25, TRIM26, TRIM37, TRIM48, TRIM49B, TRIM56, TRIM71, TRIM8, TRIQK, TRMU, TRPM7, TRPS1, TRPV1, TSHZ3, TSLIG1, TSN, TSPAN19, TTBK2, TTC27, TTC29, TTC36, TTC38, TUBA1C, TUBA4A, TUBB4A, TUBG1, TUT4, TXN, TXN2, TYMS, TYRP1, UACA, UAP1, UBALD1, UBE2D3, UBE2E3, UBE2K, UBE2R2, UBE3C, UBE4B, UBP1, UBR2, UBR5, UBTD1, UBXN4, UEVLD, UFSP2, UGGT2, UHRF2, UIMC1, UNC5C, UNC5D, UPF1, UQCRC1, USO1, USP1, USP10, USP28, USP3, USP38, UTP14A, VAC14, VAV2, VCX2, VEGFC, VGLL3, VIRMA, VMA21, VPS13C, VPS29, VPS35L, VPS37C, VPS54, VRK2, VRTN, VSIG10, VSIG4, VSTM2A, VWDE, WARS2, WASF2, WDR47, WDR59, WDSUB1, WDTC1, WFIKKN2, WLS, WWOX, WWP2, XIRP2, XPO1, XRCC2, XRCC4, XRN1, YARS1, YEATS2, YIPF2, YJU2B, YPEL1, YTHDC1, YTHDF3, YWHAE, ZBBX, ZBED3, ZBTB17, ZBTB44, ZC2HC1C, ZC3H12D, ZC4H2, ZCCHC17, ZCCHC8, ZDHHC2, ZDHHC5, ZFAND5, ZFP14, ZFP36L2, ZFYVE19, ZFYVE9, ZIC4, ZKSCAN1, ZMAT4, ZMYM1, ZMYM4, ZMYND11, ZNF101, ZNF12, ZNF121, ZNF140, ZNF143, ZNF213, ZNF217, ZNF236, ZNF248, ZNF251, ZNF280B, ZNF329, ZNF335, ZNF33A, ZNF404, ZNF410, ZNF429, ZNF43, ZNF436, ZNF439, ZNF443, ZNF488, ZNF491, ZNF554, ZNF564, ZNF584, ZNF585A, ZNF586, ZNF594, ZNF606, ZNF607, ZNF608, ZNF611, ZNF621, ZNF630, ZNF664, ZNF672, ZNF707, ZNF710, ZNF717, ZNF737, ZNF74, ZNF763, ZNF786, ZNF804A, ZNF814, ZNF827, ZNF844, ZNF845, ZNF85, ZNF852, ZNRF3, ZRANB3, ZSCAN2, ZXDA, ZYG11A

Column: 41467_2019_12125_MOESM7_ESM.xlsx-BRCA2_N322_p63_peaks_narrowPeak-Gene_Name
Caption: control and BRCA mutation carriers (Fig. 3a, b, Supplementary Fig. 2b, and Supplementary Data **5**)  Supplementary Data 5
Genes (607): ABHD15, ABHD18, ABHD5, ABI2, ACER3, ACO1, ACSM1, ACSM2B, ACTRT1, ADAMTS3, ADGRE3, ADGRL1, ADGRL3, AEBP2, AFF4, AGO3, AKAP13, AKAP8, ALG10B, ALOX12, AMD1, AMZ1, ANKRD30BL, ANKRD55, ANKS1B, ANO6, ANXA1, AP4S1, APBB1IP, APLF, APP, ARFGEF1, ARHGAP18, ARHGAP42, ARHGEF17, ARHGEF18, ARL4A, ARL9, ARMC9, ASB18, ASPHD2, ATAT1, ATF6, ATF7IP2, ATP11B, ATP13A3, ATP5MC3, ATRN, ATRNL1, AUTS2, AZIN1, B4GALT6, BAGE, BAGE4, BAK1, BANK1, BBS9, BCAN, BCAS3, BCHE, BCL2, BCOR, BEND3, BEX1, BFAR, BLTP3A, BMP3, BMP5, BMPR2, BPTF, BRAF, BRF2, BRINP3, BRIP1, BTBD9, BTG3, C10orf90, C11orf58, C17orf78, C22orf42, C2CD5, C3, CALN1, CAMK1, CAMKMT, CAMTA1, CANX, CARD14, CBLL1, CBR4, CCDC110, CCDC138, CCDC200, CCDC80, CCL28, CCNG1, CCNH, CCSER1, CDCA7, CDH11, CDH18, CDK17, CEACAM19, CELSR1, CEP250, CEP85L, CFDP1, CHD6, CHD8, CHURC1-FNTB, CLASP1, CLDN23, CLDN25, CLEC18C, CLUL1, CNEP1R1, CNKSR2, CNTN6, CNTNAP5, COA1, COG7, COL1A2, COL6A3, CPPED1, CRISP1, CSMD3, CSNK1G2, CSRNP1, CSTB, CTAGE1, CTNNB1, CUX1, CWH43, CYLC2, DACH1, DCDC2, DCHS1, DCTN6, DDR1, DDX3X, DDX53, DEFB115, DENND10, DENND1C, DEPDC1, DERL1, DGCR6, DHH, DHX8, DNAH3, DNAJB13, DNAJC13, DNAL4, DOCK10, DPYS, DTNB, EBF4, ECH1, ECPAS, ELANE, EMB, ENAH, ENAM, EOMES, EPB41, EPHA3, EPHA6, EPHA8, ERC1, ERVV-2, ESX1, ETDB, ETV4, EXOC6, FAIM, FAM117B, FAM124B, FARP2, FASN, FBXO21, FBXO47, FCHSD2, FDX1, FGD4, FGF12, FGL1, FNIP1, FOXB2, FOXN2, FUNDC1, GALNTL6, GCC2, GEM, GJA1, GLCE, GLI3, GNG7, GOLGA1, GPALPP1, GPBP1, GPR26, GPR32, GPR65, GRAMD2B, GRIN2B, GRM3, GSG1L, GSTO2, GTF2IRD1, GUCY1A1, GXYLT1, GYPC, H2AC16, HACE1, HAO1, HCLS1, HCN1, HEATR3, HECTD1, HELZ, HERC6, HFM1, HHIP, HIP1, HMGN1, HMGN5, HOOK3, HPSE2, HSD11B2, HSD17B14, HSPA4, HSPA5, HSPB1, HYI, IER5L, IFNAR1, IGF2BP3, IGFBP7, IL12RB1, IL13RA1, IL17D, IL18R1, IL3, IL31RA, IL34, INO80, INSR, INTS8, IPO11, IQANK1, IRF2BPL, IRX3, ITLN2, ITSN2, IZUMO3, JADE1, KANK1, KCMF1, KCNC2, KCND2, KCNH5, KCNH6, KCNH8, KCTD4, KDM3B, KDM4C, KIAA1958, KICS2, KIF11, KIF17, KITLG, KLHL26, KLRB1, KLRG1, KMT2C, KNTC1, KRT222, L1TD1, LARGE1, LDLR, LDLRAD4, LIAT1, LIN9, LINGO2, LIPI, LMNB1, LRRFIP2, LRRIQ3, LSM14A, LSM8, LUC7L3, MAB21L2, MAGEB16, MAGEB18, MAGEB2, MAGI3, MAL, MAP2K6, MAP2K7, MAPK13, MAPRE2, MAST4, MBD4, MBNL1, MCM6, MCM9, MCU, MED20, MEIS2, MEMO1, MEPCE, METTL21A, METTL9, MIB1, MN1, MND1, MOCS3, MORN3, MOSPD2, MPHOSPH6, MRM1, MSH2, MYH9, MYO16, MYO18A, NAA25, NANOG, NCBP3, NEDD1, NEDD4, NEFH, NENF, NFAT5, NFIL3, NGLY1, NLGN3, NMBR, NMUR1, NOP14, NOX4, NPIPA8, NPR3, NPSR1, NR2E3, NR2F2, NR3C2, NRBF2, NSMCE3, NT5C1B, NTRK2, NUP153, NUSAP1, NXNL2, NXPE2, NXPE4, OGDH, OLFM3, OOEP, OOSP2, OPTN, OR11H12, OR1J1, OR4C46, OR4F17, OR4K5, OR4M1, OR4M2, OR4N4, ORMDL1, OSTN, P2RX1, PAX9, PCCB, PCDH10, PCDH7, PCDH9, PDCD5, PDGFC, PDPR, PDXDC1, PEX7, PGM3, PHACTR4, PHEX, PI15, PID1, PIK3C2A, PIK3IP1, PIP5K1C, PITPNC1, PJA2, PLA2G4A, PLCD4, PLEKHB1, PLEKHG1, PLN, PLOD2, POTEA, PPIL2, PPP1R15B, PPP2R2A, PPP2R5A, PPP3CC, PPTC7, PRF1, PRKAR2A, PRR32, PRSS38, PRTFDC1, PRTG, PSD3, PSMA6, PTGES3L-AARSD1, PTGR2, PTPMT1, PTPN2, PTPN9, PTPRR, QRICH1, QTMAN, RAB2A, RAB38, RADIL, RAMP1, RAPGEF4, RAVER2, RBBP5, RBBP6, RBFA, RBL1, RBM44, RBM47, RDH14, REG3G, RELCH, RFC1, RGS18, RHOH, RLN3, RMDN1, RNF11, RNF150, RNF212B, RNF4, RNF7, ROBO1, ROCK1, RPL7L1, RPS6KB1, RRP9, RTKN2, RTL6, RTN1, SCAF8, SCD, SCNN1B, SCYL2, SEC14L3, SELENON, SEMA3C, SENP5, SEPHS2, SETD4, SFI1, SFRP1, SFTPA1, SH2D4B, SH3GL2, SH3RF1, SHANK3, SHBG, SIGLEC11, SIK3, SKIL, SLC16A7, SLC17A5, SLC20A2, SLC25A25, SLC26A8, SLC2A9, SLC30A5, SLC34A1, SLC35F3, SLC44A1, SLCO5A1, SLFN11, SLIRP, SLITRK6, SLMAP, SMARCA1, SMARCA4, SMPDL3A, SNX10, SNX12, SNX8, SOCS3, SOCS7, SP140L, SPIN4, SPPL3, SPRY3, SPTSSA, SQOR, SREK1, SRPK2, SSPN, SSU72, ST8SIA4, STAG1, STMN4, STX11, SUFU, SUSD1, SYN3, TANGO6, TAS2R5, TATDN3, TAX1BP1, TBC1D1, TCAIM, TCEA1, TCF7L1, TEP1, TFAP2B, TFDP2, TGFBR3, THADA, THAP3, THBS2, THOC1, TIA1, TIGD2, TINAG, TMEM139, TMEM168, TMEM17, TMEM238L, TMEM38B, TMTC2, TNK1, TOMM5, TPK1, TPP2, TPTE, TPX2, TRABD2A, TRAK1, TRIB1, TRIM2, TRIM48, TRIM49B, TRIQK, TRPM4, TSPYL5, TTL, TTLL1, TUG1, TULP4, TVP23A, UAP1, UBA52, UBA6, UBE2E3, UBTD1, UCMA, UNC119B, UNC5D, USO1, USP47, VAMP3, VCL, VCPIP1, VCX2, VCX3A, VMA21, VPS13D, VSIG4, WARS2, WDTC1, WWTR1, XIRP2, XPO4, XRCC2, YWHAG, YWHAQ, ZC3H3, ZC4H2, ZFAND1, ZFHX4, ZFYVE1, ZHX1, ZMYM6, ZNF143, ZNF280B, ZNF281, ZNF345, ZNF518B, ZNF623, ZNF629, ZNF710, ZNF846, ZNF92, ZNF98, ZRANB1, ZXDB, ZYG11A, ZYG11B

Column: 41467_2019_12125_MOESM9_ESM.xlsx-Day3-Gene_Symbol
Caption: shTP63 induction (time points chosen based on assessment of p63 protein levels) (Supplementary Data **7**)  Supplementary Data 7
Genes (1634): AAK1, AARD, AASDHPPT, ABAT, ABCA2, ABCC1, ABI2, ABL2, ABR, ABTB1, ACADM, ACER2, ACP5, ACP6, ACSL1, ACTMAP, ADAM12, ADAM17, ADAM19, ADAMTS15, ADAMTSL3, ADAMTSL4, ADCY7, ADD2, ADD3, ADGRF1, ADGRG1, ADGRG6, ADH5, ADI1, ADIPOR2, ADK, ADM, AEN, AFAP1, AFAP1L1, AGPAT1, AHDC1, AHNAK, AHNAK2, AHSA1, AIFM2, AIMP1, AIMP2, AJUBA, AK4, AKAP12, AKAP8, AKT1S1, AKTIP, ALDH1A3, ALDH3B1, ALDOA, ALDOC, ALKBH3, ALOX15B, AMD1, AMPD3, AMZ2, ANAPC13, ANAPC5, ANG, ANGPTL4, ANK3, ANKRD11, ANKRD13B, ANKRD37, ANKRD65, ANKS6, ANKZF1, ANO6, ANO9, ANXA1, ANXA11, ANXA3, AP5M1, APAF1, APOBEC3C, APOBEC3G, APOL6, APRT, ARAP1, ARF4, ARFGAP2, ARFGEF3, ARHGAP18, ARHGAP21, ARHGAP22, ARHGAP23, ARHGAP25, ARHGAP45, ARHGEF10, ARHGEF37, ARHGEF40, ARL2, ARL2BP, ARL6IP5, ARLN, ARNT2, ARRB2, ARV1, ASAP1, ASF1A, ASF1B, ASNSD1, ASS1, ATAD3B, ATF5, ATG4A, ATG9A, ATG9B, ATIC, ATL2, ATP12A, ATP1B1, ATP5F1B, ATP5MC1, ATP5MC3, ATP5ME, ATP5MJ, ATP6V0E1, ATP6V0E2, ATP6V1E2, ATP6V1G1, ATXN1, AVEN, AXL, B3GNT3, B3GNT5, B4GALNT4, BACE2, BACH1, BAHCC1, BAMBI, BARD1, BARX2, BASP1, BBOX1, BCAS4, BCCIP, BCKDHA, BCKDK, BCL2L1, BCL7A, BCOR, BCORL1, BDKRB2, BET1L, BHLHE40, BICC1, BIK, BIRC3, BIRC5, BMP2, BNC1, BNIP3, BNIP3L, BORCS7, BRD3, BTBD2, BTBD3, BTG1, BUB1, BUB1B, BYSL, C10orf90, C1GALT1C1, C1QBP, C1orf74, C22orf23, C2CD2L, C5orf46, C8orf58, CA12, CA9, CABIN1, CACNB3, CADPS2, CALB2, CALD1, CALM2, CALM3, CAMK1D, CAMK2N1, CAPN12, CAPN14, CAPN8, CARHSP1, CAVIN2, CBL, CCAR1, CCDC149, CCDC25, CCDC85B, CCDC9B, CCN2, CCN5, CCNA1, CCNB2, CCND2, CCNF, CCNI, CCNY, CCT2, CCT3, CCT5, CD109, CD180, CD276, CD44, CD68, CDC20, CDC42EP3, CDCA2, CDCA4, CDCA7L, CDCP1, CDH13, CDH19, CDH3, CDK1, CDK18, CDK19, CDK6, CDK9, CDKN1A, CDS2, CDT1, CELSR1, CELSR2, CELSR3, CEMIP, CEMIP2, CENPF, CEP170, CEP250, CEP43, CEP55, CEP68, CERCAM, CERK, CFAP20DC, CFL2, CFLAR, CGN, CHAC2, CHAF1B, CHCHD1, CHMP4A, CHN1, CHORDC1, CHST12, CHST2, CIAO2B, CIAPIN1, CIB2, CIC, CIT, CKAP2L, CKAP5, CKS2, CLCA2, CLDN1, CLGN, CLIP1, CLIP2, CLIP4, CLK3, CLMB, CLMP, CLSTN1, CLSTN3, CMIP, CMTR2, CNDP2, CNN2, CNN3, CNOT8, COA4, COBL, COG4, COL17A1, COL27A1, COL4A5, COL4A6, COL6A6, COL7A1, COL8A1, COMMD5, CORO1C, CORO2A, COTL1, COX8A, COXFA4L2, CPNE2, CPOX, CPPED1, CPVL, CRABP2, CRACDL, CRCT1, CREB1, CRIP2, CRTC3, CRYBG3, CSF1R, CSNK1D, CSPG4, CSRP2, CSTA, CTPS1, CTR9, CTSB, CTSF, CUL4A, CUX1, CXCL2, CXCL3, CXXC5, CXorf38, CYB561D2, CYB5B, CYC1, CYCS, CYRIB, CYSRT1, DAG1, DAP, DAPK2, DBN1, DDB2, DDR1, DDRGK1, DDX41, DDX5, DENND2B, DENND3, DENND5A, DEPP1, DEPTOR, DESI1, DGLUCY, DHCR24, DHCR7, DHRS13, DHRS3, DHTKD1, DHX15, DIP2A, DIS3L2, DIXDC1, DKC1, DKK1, DLG4, DLK2, DMAC1, DNAAF9, DNAH11, DNAJB11, DNAJB4, DNAJB5, DNAJC18, DNER, DNHD1, DNMBP, DOCK1, DOCK5, DOCK6, DOCK7, DOCK8, DPP3, DPY30, DQX1, DSC3, DSE, DSG2, DSP, DST, DTL, DUS1L, DUSP14, DUSP6, DUSP7, DYNC1H1, DYNC1LI2, DYNC2I1, DYSF, E2F7, ECD, ECE1, ECHDC1, ECI2, ECM1, ECT2, EDEM1, EDN1, EDN2, EEIG1, EFEMP1, EFEMP2, EFNA3, EFNA5, EFNB1, EFNB2, EFNB3, EGFR, EGLN1, EGLN3, EGR1, EGR2, EGR4, EHBP1L1, EHD1, EHD2, EIF2B1, EIF2S2, EIF3J, EIF4EBP1, EIF5, EIF5B, ELAC2, ELF4, ELFN2, ELL2, ELL3, ELOC, ELOVL6, EMC10, EMC7, EMP3, ENC1, ENKUR, ENO2, ENTPD2, ENTPD6, ENTR1, EPAS1, EPCAM, EPHA2, EPN2, EPPK1, ERF, ERGIC1, ERMP1, ERO1A, ERRFI1, ESPL1, ESRP2, ESYT1, ETFA, ETNK2, ETS2, ETV4, EWSR1, EXOC6, EXOSC4, EXTL3, F5, FAF2, FAM110C, FAM117B, FAM131C, FAM13A, FAM162A, FAM168A, FAM174C, FAM199X, FANCE, FANCI, FAP, FASTKD5, FAT1, FAT2, FBLIM1, FBXO21, FBXO32, FBXO41, FCMR, FDFT1, FEM1A, FGF2, FHL3, FKBP4, FLCN, FLG, FLNA, FLRT2, FMN1, FMNL3, FN1, FNBP1L, FOS, FOSB, FOSL1, FOSL2, FOXA1, FOXC1, FOXD1, FOXJ3, FOXK1, FOXP1, FRMD6, FRMD8, FRY, FSCN1, FST, FTL, FUBP1, FUT8, FYB1, G3BP1, GAA, GADD45A, GALNT10, GALNT18, GALNT3, GALNT6, GAPDH, GATA3, GATAD2B, GATM, GBE1, GCNT2, GCSAM, GDAP1, GDE1, GDF11, GDI1, GEMIN2, GGA2, GGCT, GINS1, GIPC1, GIPR, GIT1, GJA5, GJB2, GJB4, GJC1, GLG1, GLIS2, GLRX, GLUL, GM2A, GNA15, GNAI1, GNAI2, GNAS, GNB1, GNB5, GNE, GNG5, GNPNAT1, GOLGA7B, GOLPH3L, GOT1, GPAT3, GPAT4, GPATCH4, GPC1, GPI, GPR153, GPR161, GPR39, GPRC5C, GPRIN1, GPSM2, GRAMD1A, GRB7, GRHL1, GRK2, GRK6, GSDME, GUCY1A1, GYS1, H1-0, H1-10, H2BC12, HACD2, HAS3, HAUS6, HBB, HBEGF, HBP1, HCFC1R1, HDAC11, HDAC3, HDAC5, HDAC9, HECA, HEG1, HERPUD2, HES1, HEXIM1, HIGD1A, HILPDA, HIP1, HIVEP2, HJURP, HK1, HK2, HLA-B, HLA-C, HMGA2, HMOX2, HNRNPAB, HOMER2, HP1BP3, HPCAL1, HPS5, HRAS, HS1BP3, HS2ST1, HS3ST1, HSD17B10, HSD3B7, HSPA12A, HSPA5, HSPD1, HTRA1, HYOU1, ICAM5, ID1, IDH1, IDH3A, IDI1, IDS, IFI44L, IFIH1, IFITM2, IFITM3, IFNGR2, IFNLR1, IGF1R, IGF2R, IGFBP3, IGSF3, IGSF8, IKBIP, IL17RD, IL17RE, IL18, IL1A, IL1RAP, IL20RB, IL4R, IL6, IL6R, IL7R, IMP4, INAFM2, INAVA, INPP4B, INPP5D, INSIG2, INTS7, IP6K2, IQCE, IQGAP1, IQSEC1, IRF6, IRS2, ITGA2, ITGA5, ITGA6, ITGB1BP1, ITGB4, ITGB5, ITGBL1, ITPR1, ITPR3, ITPRIP, ITPRIPL2, IVD, IVNS1ABP, IZUMO4, JADE2, JAG2, JAGN1, JTB, JUN, JUNB, KANK1, KATNAL1, KCMF1, KCNB1, KCNIP3, KCNJ15, KCNMA1, KCTD11, KCTD12, KCTD15, KCTD9, KDM3A, KDM4B, KDM5B, KDM7A, KIAA0040, KIAA0930, KIAA1549L, KIF20A, KIF23, KIF3C, KIF4A, KIFC3, KIRREL1, KIZ, KLC2, KLC3, KLF11, KLF7, KNTC1, KPRP, KREMEN1, KRT18, KRT8, KRT80, KYNU, L1CAM, L3MBTL3, LAMA3, LAMP2, LAMTOR1, LANCL2, LATS2, LBR, LDB1, LDHA, LETM1, LGALS1, LGALS9, LGALSL, LIMCH1, LIPH, LITAF, LIX1L, LLGL2, LMAN1, LNPK, LOX, LOXL2, LPCAT1, LPIN1, LPIN2, LPIN3, LRATD2, LRP1, LRRC20, LRRC58, LRRC8C, LRRC8D, LSG1, LTB4R, LTBP1, LTBP4, LY6E, LYPD6, LYRM2, MAB21L4, MACC1, MAFB, MANBA, MANSC1, MAP1LC3B, MAP2, MAP2K3, MAP3K10, MAP3K13, MAP3K20, MAP3K6, MAP3K9, MAP4, MAPK7, MAPKAPK2, MAPKBP1, MAPRE3, MARS2, MAST1, MAST4, MAZ, MBD2, MBD4, MCF2L2, MCL1, MCM10, MDH2, MED13, MEF2D, MEGF6, MEIS3, MEPCE, MESP1, MET, METTL13, METTL9, MEX3A, MEX3D, MFAP3L, MFGE8, MGAM2, MGP, MGST1, MICAL1, MICAL2, MICAL3, MID1IP1, MIEF1, MINK1, MISP, MKI67, MKKS, MKNK2, MLLT6, MLST8, MMP10, MMP14, MMP2, MMRN2, MNMIP1, MOB3A, MOV10, MPC1, MPI, MPZ, MPZL2, MRC2, MROH6, MRPL11, MRPL15, MRPL16, MRPL20, MRPL3, MRPL33, MRPL34, MRPL38, MRPL47, MRPL50, MRPL54, MRPL57, MRPL9, MRPS12, MRPS16, MRPS22, MRPS25, MRPS30, MRPS6, MRPS7, MSANTD3, MSN, MST1R, MT1E, MT1F, MT1X, MT2A, MTA1, MTCL1, MTCL2, MTG2, MTMR11, MTRES1, MTSS1, MTSS2, MUC16, MUC2, MXD1, MXI1, MXRA7, MYC, MYD88, MYEOV, MYH10, MYH9, MYO10, MYO15B, MYO1B, MYO9B, MYPN, NAA15, NAB2, NACC1, NACC2, NANS, NAPA, NATD1, NAV1, NAV2, NCAPD2, NCAPD3, NCAPG2, NCAPH, NCKIPSD, NCOA6, NCOA7, NCS1, NDE1, NDRG1, NDRG3, NDST1, NDUFAF3, NDUFAF4, NDUFS8, NDUFV2, NECAP1, NECTIN1, NEMP1, NEO1, NEURL1B, NFASC, NFIA, NFIL3, NFIX, NFKB1, NGEF, NIPAL3, NISCH, NLGN2, NLRC5, NLRP1, NOD2, NOL10, NOL4L, NOLC1, NOP10, NOP16, NOP2, NOTCH1, NOTCH3, NPLOC4, NPM3, NPR3, NR1D1, NR2F6, NR6A1, NRBP2, NRG1, NRP1, NRP2, NSD2, NSF, NT5C2, NT5DC2, NT5DC3, NT5E, NTF4, NTN4, NUDT16, NUDT16L1, NUDT18, NUDT19, NUMB, NUMBL, NUSAP1, NXN, NXPH4, OBSL1, ODF2, OGDH, OGFOD1, OIP5, OLFML2A, ORAI3, ORC2, OSBPL10, OSBPL6, OSGIN1, OSGIN2, OSMR, OVOL2, P2RY2, P2RY6, P4HA1, P4HA2, PACS1, PADI1, PADI3, PAG1, PAK1, PALLD, PAM, PANK3, PANX2, PAQR5, PAQR7, PARD6G, PARP3, PARP6, PARP9, PBXIP1, PC, PCBP3, PCBP4, PCDH9, PCNX1, PCOLCE2, PCTP, PCYOX1, PDCD2L, PDCD4, PDCD5, PDCL3, PDHA1, PDK1, PDK3, PDLIM7, PDP1, PDXDC1, PDZD4, PELI1, PFDN2, PFKFB3, PFKFB4, PFKL, PFKP, PGAM1, PGAM5, PGCKA1, PGF, PGGHG, PGK1, PHB1, PHC2, PHEX, PHF13, PHF14, PHF19, PHF21A, PHF3, PHF5A, PHF8, PHLDB2, PI4K2A, PID1, PIGS, PIK3IP1, PIK3R3, PIM1, PIM3, PIMREG, PIN1, PIP5K1C, PITRM1, PKD1, PKIB, PKM, PKP2, PLAGL1, PLAT, PLAUR, PLB1, PLCD3, PLCG1, PLCH2, PLEKHA2, PLEKHA6, PLEKHG2, PLEKHG3, PLEKHG5, PLEKHJ1, PLEKHS1, PLIN3, PLK1, PLK2, PLK4, PLOD1, PLOD2, PLP2, PLPBP, PLSCR1, PLXNA1, PLXNA2, PLXNA3, PLXNB1, PLXNB2, PLXND1, PMM2, PMPCA, PMVK, PNP, PNPT1, PODXL, POFUT4, POLDIP2, POLR3D, POLR3E, POM121, POM121C, POP1, POP4, PORCN, POU2F1, PPARA, PPARD, PPFIA4, PPFIBP1, PPIL1, PPL, PPM1K, PPP1R13L, PPP1R14C, PPP1R15B, PPP1R35, PPP1R3B, PPP2CA, PPP2R3C, PPP2R5B, PPT1, PQBP1, PRC1, PRDX6, PRELID2, PRICKLE1, PRICKLE3, PRIM1, PRKAB2, PRKAR2A, PRKCA, PRLR, PRMT5, PRNP, PROCR, PROSER1, PRPS2, PRR11, PRR15, PRR15L, PRRC2B, PRRG4, PRSS23, PRSS53, PRSS8, PRX, PSMA3, PSMA4, PSMB2, PSMB3, PSMD1, PSMD11, PSMD12, PSMD6, PSME3, PSRC1, PSTK, PTAFR, PTGES, PTGS1, PTK7, PTOV1, PTPN1, PTPRA, PTPRE, PTPRF, PTPRH, PTPRS, PTPRU, PTPRZ1, PTRH2, PTTG1, PTTG1IP, PVR, PXDC1, PXN, PYGL, PYGO2, PYM1, QDPR, QSOX1, QSOX2, R3HDM1, RAB11A, RAB20, RAB29, RAB31, RAB40C, RAB5IF, RAB6B, RABGAP1, RAC2, RAC3, RAD51AP1, RAD54L, RAET1E, RAI1, RAI14, RALGDS, RALGPS2, RAP1GAP2, RAP2B, RAP2C, RARA, RARRES1, RARS2, RASAL1, RASEF, RASSF3, RASSF4, RAVER1, RBM47, RCC2, RCOR2, RDH13, RDX, REEP4, RELL1, REPIN1, RERG, RETREG1, RFC1, RFC4, RGS10, RHOB, RHOBTB2, RHOBTB3, RHOD, RHOV, RIC1, RIGI, RIMKLA, RIMS3, RIN1, RIOX2, RMDN3, RMP64, RNASE4, RNASE7, RNF122, RNF128, RNF141, RNF144A, RNF26, RNMT, RORA, RPL36AL, RPP40, RPS27L, RPS6KA5, RPUSD3, RRAGD, RREB1, RRM1, RRN3, RRP15, RRS1, RSF1, RTN2, RXRA, RYR2, S100A2, S100A3, S100A4, S1PR2, SACK1A, SACK1B, SACK1G, SAV1, SBDS, SCAMP2, SCEL, SCNN1B, SCNN1G, SDC1, SEC11C, SEC13, SEC14L2, SEC22B, SEC24B, SEC61B, SEC62, SELENON, SEMA3B, SEMA3C, SEMA3F, SEMA4B, SEMA4D, SEMA4G, SEMA6A, SERINC2, SERP1, SERPINB1, SERPINB3, SERPINB4, SERPINB8, SERPINE1, SERTAD2, SERTAD4, SETBP1, SFXN3, SGSM2, SGTB, SH2B2, SH2B3, SH2D5, SH3BP1, SH3GL1, SH3PXD2A, SH3RF1, SHANK3, SHB, SHC1, SHMT1, SHMT2, SIGMAR1, SIPA1, SIRPB2, SLAMF9, SLC16A14, SLC16A3, SLC1A5, SLC20A1, SLC22A23, SLC22A5, SLC25A25, SLC26A2, SLC26A6, SLC27A1, SLC27A2, SLC27A3, SLC28A3, SLC29A1, SLC29A3, SLC2A1, SLC30A7, SLC35C1, SLC35D4, SLC35F3, SLC36A1, SLC39A14, SLC39A8, SLC39A9, SLC3A2, SLC41A1, SLC43A2, SLC44A1, SLC45A3, SLC4A3, SLC4A8, SLC5A10, SLC5A3, SLC5A6, SLC6A6, SLC6A8, SLC75A1, SLC7A5, SLC9A1, SLC9A7, SLC9D1, SLCO4A1, SLFN12, SLFN5, SLIRP, SLIT3, SLITRK5, SLITRK6, SLTM, SMAD3, SMAD9, SMAGP, SMARCA1, SMARCC2, SMCO4, SMG8, SMIM12, SMS, SMTN, SMURF2, SNAI2, SNAPC2, SNN, SNTA1, SNX33, SOAT1, SORD, SORL1, SOX4, SP4, SPARC, SPATS2L, SPC24, SPEN, SPR, SPRED3, SPRING1, SPRYD3, SPTB, SPTLC1, SQSTM1, SRC, SRD5A1, SRD5A3, SREBF1, SRGAP2, SRGAP3, SRM, SRPRB, SRPX, SRRD, SRSF8, SSBP1, SSNA1, ST3GAL5, ST6GALNAC2, ST6GALNAC5, ST6GALNAC6, STARD7, STAT1, STAT3, STC1, STC2, STEAP3, STIM1, STK17B, STK24, STOML1, SUGT1, SUMO3, SUOX, SUPT20H, SURF2, SYBU, SYDE1, SYNE2, SYNGR2, SYNPO, TAB2, TACC3, TAF7, TAF9, TAF9B, TALDO1, TANC2, TBC1D14, TBC1D22B, TBC1D8, TCF7L1, TCN1, TCOF1, TCTN2, TDG, TENM2, TENT4A, TERF2IP, TEX2, TFAP2C, TFDP1, TFDP2, TGFA, TGFB1, TGFB1I1, TGFB3, TGFBI, TGFBR1, TGFBR3, TGIF1, TGM1, TGOLN2, THADA, THEM6, THOC7, TICRR, TIMCC, TIMM8B, TIPE1, TJP2, TJP3, TK1, TLCD1, TLE3, TLE6, TLN1, TLN2, TLNRD1, TLR4, TLR6, TMCC3, TMCO1, TMED10, TMEM123, TMEM125, TMEM139, TMEM154, TMEM164, TMEM229B, TMEM41A, TMEM43, TMEM44, TMEM45A, TMEM63B, TMEM64, TMEM87B, TMSB10, TMTC1, TMX2, TNC, TNFRSF10B, TNFRSF10D, TNFRSF11A, TNFSF14, TNNT1, TNRC6C, TNS2, TNS4, TOB1, TOMM5, TOP1, TOP2A, TP53I3, TP63, TPBG, TPD52L1, TPM2, TPR, TPRA1, TPRG1, TPRN, TPX2, TRA2A, TRABD2A, TRAF4, TRAFD1, TRAK2, TREM1, TRERF1, TRIM16, TRIM29, TRIM9, TRIP10, TRMT10A, TRNP1, TRPC1, TRPV3, TSC22D1, TSEN2, TSLIG3A, TSPAN9, TTC1, TTC19, TTC7B, TTL, TTYH3, TUBA1A, TUBB6, TUBG2, TUFT1, TUSC2, TXN2, TXNIP, UBC, UBE2J2, UBE2M, UBE2Q2, UBR5, ULK1, UMPS, UNC13D, UQCR10, UQCRC2, UQCRFS1, URGCP, URM1, USP14, USP15, USP16, USP28, USP3, USP40, UTP3, UTP6, UXS1, VANGL2, VCP, VEGFA, VEGFB, VEGFC, VEZF1, VGLL3, VIM, VIPR1, VKORC1, VLDLR, VOPP1, VPS18, VPS25, VPS33A, VPS39, VSIG1, VSIG10, VSNL1, VTCN1, WASF2, WDFY1, WDHD1, WDR47, WDR54, WDTC1, WLS, WSB1, WSB2, WWC1, XDH, XPO5, XYLT2, YDJC, YEATS2, YOD1, YPEL3, YRDC, ZBED2, ZBTB25, ZBTB4, ZBTB44, ZDHHC21, ZDHHC6, ZFP36L1, ZFP90, ZFTA, ZMIZ1, ZMYM3, ZMYND8, ZNF146, ZNF213, ZNF250, ZNF292, ZNF337, ZNF358, ZNF362, ZNF385A, ZNF395, ZNF436, ZNF467, ZNF581, ZNF644, ZNF75A, ZNF827, ZNHIT6, ZSWIM5
